Paper: PMC8237774
Gene lists read by software from the paper's tables and supplementary files (Rummagene). Names were converted to human gene symbols, whatever the organism studied; row order is not kept.

Column: 12931_2021_1781_MOESM1_ESM.xlsx-Table_S3-Unnamed_3
Caption: (PTEN), AKT, mammalian target of rapamycin (mTOR), vascular epidermal growth factor (VEGF), hypoxia-inducible factor (HIF)-**1**  Additional file 1. Table S1. The primer sequences for qRT-PCR analysis. Table S2. The physicochemical and drug-like properties. Table S3. Candidate compounds and potential targets in XCD. Table S4. The ALI related targets. Table S5. Network Pharmacology analysis of XCD. Table S6. Differently expressed genes were identified between the Model and XCD groups in RNA-Seq. Table S7. The Gene and FPKM values of DEGs between Model and XCD group with significantly expression. Table S8. Analysis results of 57 target genes' PPI Network. Table S9. List of the KEGG pathway of kernel genes. Table S10. GSEA details of 57 target genes enrichment in the dataset of human lung microvascular endothelial cells (HMVEC) stimulated with or without LPS for 8 hours
Genes (239): GABRA1, KRT2, PDE3A, CHEK2, HSP90AA1, ADRA1D, GSTA1, TOP2A, NOS2, NKX3-1, OPRK1, NQO2, F10, RASSF1, GLTP, F2R, DPP4, CHUK, AKR1C3, XDH, VCAM1, ESRRA, CDKN1B, STAT1, MAPK1, CCNB1, AR, GSTP1, NR3C2, DCAF5, LTA4H, PTGS2, ADRA2A, SLC6A4, CASP9, RELA, F3, PAQR6, MMP9, MTOR, ODC1, CLDN4, SERPINE1, RUNX1T1, RAF1, CXCL2, PIM1, MMP1, CXCL8, CAV1, MAOA, SPP1, GABRA3, IL1A, CCND1, TYR, CYP2D6, ADH1B, EIF6, FLT3, RUNX2, PIK3CA, TGFB1, CRP, BIRC5, ABCG2, CA2, JAK1, PLAU, FLT1, PIK3CG, COL3A1, RXRB, ADRA2B, AHR, THBD, CHRM3, MAPK8, AURKB, F7, LGALS3, DNMT1, DIO1, CTSD, NR3C1, ESRRB, NCOA2, E2F1, PKIA, HTR2A, PTGS1, ESR2, JUN, HMOX1, SOD1, NR1H2, AKT1, NCOA1, ABO, GLT6D1, MAOB, BCL2, DUOX2, CXCL11, DRD5, MMP2, IL10, HERC5, GSTM1, E2F2, KRT12, COL1A1, HCK, AKR1B1, CYP1A1, NR1H3, IL1B, PGR, PRKCA, CSNK2A1, ELK1, AHSA1, HIBCH, RXRA, HTR2C, CYP3A5, CYP3A4, HK2, CHEK1, GPER1, NOS3, NCOA6, ACACA, ADRB2, IFNG, MMP3, DRD1, MGAM, OPRD1, CASP3, ERBB2, PON1, PLAT, HSPB1, EGF, CHRM5, IRF1, HSPA5, CYP3A7, BCL2L1, ALDH2, HAS2, CYP2E1, SLC6A3, IL6, PSMD3, NQO1, HSF1, ERBB3, SLC2A4, PARP1, CHRM2, MAPK14, FOS, RAP1GAP, CD40LG, ADRA2C, HSPA2, INSR, IGFBP3, TNF, PPARG, NR1I3, TP53, GSK3B, CYP1B1, EGFR, GRIA2, NFE2L2, CYP1A2, CYP2B6, CCL2, IGF2, VEGFA, NR1I2, CDK1, PPARA, SULT1E1, KRIT1, PTEN, ICAM1, DRD3, ESR1, CHRM4, POR, DRD2, CBR1, CASP8, OPRM1, EPS15L1, SLC6A2, IL2, KDR, NPEPPS, CHRNA7, KCNH2, PCOLCE, NFKBIA, ADRB1, CYP3A43, CTRB1, NCF1, CXCL10, CHRM1, CDKN1A, GJA1, PRSS1, SCN5A, CDC5L, ALOX5, TOP1, PRKCB, HIF1A, ADH1C, GSTM2, PPARD, CYP2C9, MPO, F2, CCNA2, SELE, DHFR2, ACHE, PTGER3, RBL2, PRKACA, ACP3, AMY2B, MYC

Column: 12931_2021_1781_MOESM1_ESM.xlsx-Table_S5-Table_S5_Network_Pharmacology_analysis_of_XCD
Genes (241): ACACA, TNF, POR, RUNX2, CHRM2, GSTP1, BCL2L1, GJA1, VCAM1, CRP, CHRM4, FLT3, PTEN, CXCL2, CASP3, HMOX1, GSTA1, ERBB3, EGF, SELE, CLDN4, PSMD3, THBD, DHFR2, ERBB2, PRKACA, MAOB, NR1I3, AR, ADRA1D, NR3C1, CYP1A2, CD40LG, IL2, RUNX1T1, PPARD, PCOLCE, ELK1, IL6, MAPK8, CDKN1A, AMY2B, HSPA5, GPER1, CYP2B6, CXCL11, PON1, ADRB1, DRD1, TGFB1, EIF6, HTR2A, PTGS1, CYP3A5, DRD3, CYP3A7, DRD2, GLT6D1, ESR1, F2, ALDH2, RELA, CDC5L, CDKN2A, RAF1, PPARG, MYC, DPP4, IRF1, PAQR6, F10, RBL2, CHRM1, ICAM1, CBR1, TOP1, NR3C2, ESRRB, CCND1, AKT1, NCOA1, NFE2L2, HCK, MMP2, NFKBIA, JUN, NR1H2, COL1A1, PARP1, SULT1E1, MPO, CTRB1, F2R, DUOX2, RASSF1, LGALS3, CYP3A43, IL1B, HSPA2, CASP8, XDH, ACP3, PIM1, ADH1B, GABRA1, HAS2, PPARA, NR1H3, DRD5, LTA4H, SCN5A, PRKCA, CCL2, CXCL8, PTGS2, STAT1, CTSD, DNMT1, MMP9, IFNG, OPRM1, NR1I2, ADRA2A, MMP1, PTGER3, SPP1, CSNK2A1, HIF1A, HSF1, INSR, GSTM2, TOP2A, DCLK3, ABO, ESR2, IL1A, ABCG2, ALOX5, GSK3B, RXRB, F7, NPEPPS, CAV1, CHRM3, ACHE, NCOA6, HERC5, F3, PLAT, CDK1, AHSA1, AKR1B1, CA2, PIK3CG, CYP2C9, SERPINE1, FLT1, KDR, PIK3CA, DCAF5, HSPB1, TYR, ADH1C, HIBCH, JAK1, KRT2, SLC6A2, ESRRA, SLC6A4, HK2, RAP1GAP, E2F1, CHEK2, CYP2E1, TP53, CXCL10, ADRA2C, CYP2D6, IGFBP3, NCF1, GABRA3, CHRM5, PGR, KRIT1, KCNH2, NOS2, GSTM1, MMP3, ADRB2, ODC1, E2F2, IGF2, MTOR, PRSS1, PLAU, KRT12, EPS15L1, CYP1B1, CCNA2, IL10, OPRD1, PKIA, GRIA2, CASP9, CHEK1, NQO1, HSP90AA1, NQO2, AHR, EGFR, GLTP, CDKN1B, MAPK1, PDE3A, CHRNA7, ADRA2B, SLC2A4, RXRA, MAPK14, AURKB, NCOA2, HTR2C, NKX3-1, CYP1A1, SLC6A3, DIO1, NOS3, FOS, MAOA, VEGFA, MGAM, PRKCB, BIRC5, AKR1C3, COL3A1, CCNB1, CHUK, OPRK1, BCL2, SOD1, CYP3A4

Column: 12931_2021_1781_MOESM1_ESM.xlsx-Table_S8-Unnamed_1; 12931_2021_1781_MOESM1_ESM.xlsx-Table_S10-Unnamed_1
Genes (57): PLAU, PTEN, CASP8, ESR1, CHUK, PRKCD, PTGS2, CXCL2, VEGFB, CCND1, JUN, TP53, ERBB3, ADRB2, EGFR, MAPK1, IL1B, PPARG, BCL2, TNF, NOS3, MAPK14, FLT1, ERBB2, COL1A1, IRF1, CCL2, PGR, AKT1, CDKN1A, MYC, SPP1, KDR, IL1A, INSR, GSK3B, VEGFA, HSPB1, MGAM, HIF1A, CAT, NR3C1, AR, CXCL10, NOS2, MTOR, HSF1, VCAM1, SELE, PRKCE, RAF1, IGFBP3, TGFB1, PRKCA, PIK3CA, PIM1, CASP3

Column: 12931_2021_Article_1781.nxml--Gene
Caption: targets and 333 edges with an average nodal degree value of 11.6. There were **2**  Kernel targets screened from protein–protein interaction (PPI) networkAKT1VEGFAPTENMTORHIF1APIK3CA
Genes (6): PTEN, MTOR, AKT1, VEGFA, HIF1A, PIK3CA
